Source: Rummagene, which extracts columns of genes from supplementary tables. Genes are given as human symbols even where the study used another organism, and not in the table's order.

Genes (19): AAK1, ALPK2, ANGPT2, AURKB, BEND4, CCNE2, COL5A2, DHRS3, E2F2, EEIG1, ENC1, GJC1, HIPK2, MPRIP, MXD1, PDCD4, PMEPA1, SLC1A4, TP53INP1
Column: v1.xml-TABLE_4-Unnamed_1

Paper: PMC4156966
